Paper: PMC11554483
Source: Rummagene, which extracts columns of genes from supplementary tables. Genes are given as human symbols even where the study used another organism, and not in the table's order.

Column: Table5.docx-0-Gene
Genes (15): MYC, FGFR1, FGFR2, TP53, EGFR, AURKA, FLT3, GNAS, FGFR3, SMAD4, JAK2, MET, RET, SMO, SMARCB1

Column: Table6.docx-0-Gene
Genes (19): GRHPR, TOP1, GABRA1, MSL3, ODAD4, TP53, DUSP6, ACTRT2, DNAJA2, COQ2, ZNF567, DNAH8, SLC12A8, SV2C, SYDE1, XPO6, ZNF98, RB1, CHODL
